Gene lists read by software from the paper's tables and supplementary files (Rummagene). Names were converted to human gene symbols, whatever the organism studied; row order is not kept.

Genes (17): CCL20, CD6, CRMP1, IFIH1, IFIT5, KIF1A, KLK10, LTF, MEF2B, MUC5AC, PSMB9, RND2, RRM2, S100A12, SELE, STMN1, TNFAIP2
Column: 12985_2023_Article_2260.nxml--RNA
Caption: as internal parameters of miRNA and mRNA. The used primers were listed in Table **1**  Primers used for RT-qPCRmiR-324-3pmiR-449bmiR-30a-5pmiR-181eMEF2BMUC5ACS100A12CD6LTFTNFAIP2SELERND2RRM2CRMP1KIF1APSMB9CCL20IFIH1KLK10IFIT5STMN1U6β-actin

Paper: PMC10768296
